Paper: PMC11116563
Gene lists read by software from the paper's tables and supplementary files (Rummagene). Names were converted to human gene symbols, whatever the organism studied; row order is not kept.

Column: fimmu-15-1396446.nxml-Table_2-Gene
Genes (6): GAPDH GATA3 IL13 IL4 IL5 RPL19
